Paper: PMC8984163
Gene lists read by software from the paper's tables and supplementary files (Rummagene). Names were converted to human gene symbols, whatever the organism studied; row order is not kept.

Column: fgene-13-851373.nxml--Gene
Caption: as independent prognostic factors and were selected for constructing the IRG signature (Figure 2D; **Table 2**)  Multivariate Cox results of immune-related mRNAs based on TCGA dataCD1BTFR2FGF2SEMA3GPLXNA3NRG1UCNIL1RL2PTH1RTRDC
Genes (9): CD1B FGF2 IL36R NRG1 PLXNA3 PTH1R SEMA3G TFR2 UCN
